Paper: PMC9117328
Source: Rummagene, which extracts columns of genes from supplementary tables. Genes are given as human symbols even where the study used another organism, and not in the table's order.

Column: 41598_2022_12056_MOESM1_ESM.docx-1-Gene
Caption: (demographics, medical history, current disease status) was fully completed for 96% of patients. For 2**1**  Supplementary Information
Genes (477): RAD54L, CSNK2A1, VHL, GNA11, BRCA2, FGFR4, LIFR, COL2A1, TP53, WHR1, BARD1, MTOR, RAD51AP1, MBD2, SETBP1, WDR74, ING1, CHD1L, ZNF814, RHOA, INPP4B, PALB2, NTRK1, NOTCH4, SOX2, ZNF483, XRCC2, RAD51, DDX3X, RASAL2, HSPA2, CHD7, ERCC5, MITF, ESR1, ATRX, SOX17, CUL3, NTN4, AXL, GEN1, TMPRSS2, CDK6, PIAS3, PBRM1, FGF14, GPS2, EIF2AK3, KDR, MAX, SMAD2, ARID1A, MSH2, PTCH1, BCOR, CD79B, WT1, CUX1, PDGFRB, SLIT2, MRE11, PHLPP1, H3-5, CNBD1, STAG2, BLM, EZR, RPL5, CASP1, B2M, FAF1, ERG, ASXL1, TXNIP, KDM6A, H3-3A, EIF1AX, SOS1, SMURF1, RAD51B, BCL2, NBN, FLI1, CNOT1, RAD52, CHD8, AURKA, ARID2, BCL6, RPL22, CDKN2A, CCDC6, BCLAF1, CHD3, CDK12, CHMP3, SMAD3, IRF2, PHOX2B, PPP2R1A, IDH2, NOTCH1, C2CD3, STX2, FGF6, RPS6KB1, SMARCA4, KLHL8, MSH3, NKX2-1, BMPR2, ERBB4, KIAA1549, COL5A1, KDM5B, PCBP1, RAD50, CHD4, TRIM23, SYNE1, TGFBR2, EWSR1, GNAS, CD79A, PIK3R2, TERT, ACVR2A, JAK1, AKT2, NFE2L2, PGR, TNK2, PRPF6, KCNJ5, ZMYM2, BRAF, KALRN, RXRA, NCOA3, PIK3CB, BTK, FBXW7, CSDE1, GATA6, SLC26A3, FKBP9, MET, ATM, FOXA2, HSP90AB1, RAF1, AR, SMC1A, LCTL, SLX4, JAK3, MDM4, ARHGAP35, AGAP5, ACVR1B, MLLT3, MUTYH, CKS1B, PMS2, ERC1, ZNF217, ETS1, FGF7, KLF6, IDH1, SLC1A3, JAK2, NSD3, SUFU, WASF3, ERBB2, CTNNA1, FOXA1, PTEN, NCOR1, FOXP3, MGA, TCP11L2, FGF9, RHEB, NCOA2, KMT2A, MYCL, SCAI, NPM1, SACS, ALK, CTCF, ZNG1A, FUBP1, KMT2C, MAP4K3, ARID5B, SHQ1, FRS2, EEF1A1, FADD, PREX2, SMC3, NLRP3, RICTOR, TP53TG3D, CTNNB1, MED12, TRRAP, DICER1, MYD88, CRKL, ERCC2, NF1, ZMYM3, NUP98, INTS4, AKT3, TSC1, NF2, PLEKHS1, MED29, PPARG, PPFIA1, NDUFC2, CACNA1D, ZNF717, ETV1, RIT1, MORC4, GRIN2A, TXNDC8, GOPC, MECOM, MCL1, MDM2, SOX9, ZFHX3, MLH1, SPEN, PIK3R1, SMO, EIF4A2, MED17, HDAC9, ACTG1, TRMT10C, SMAD4, DCUN1D1, ZNF595, FGF10, RET, CCDC120, MYB, FOXP1, PAX3, FGF8, SRC, GTPBP4, MEN1, FANCL, YEATS4, U2AF1, ERBB3, GAB2, FLT1, PPP2R2A, ETV4, CCNE1, RPSA2, FANCI, CEP290, AXIN2, APC, EGFR, MPL, ROBO2, CTNND2, FGF23, TJP2, PHF6, BAP1, ALKBH6, HSPA8, DDX5, FAS, AKAP9, HNF1A, PAX7, CCND1, FGF1, CDH1, CHEK1, KAT6B, H2BC5, CASP8, CREBBP, DAXX, NOTCH2, H3C2, CUL4B, TBL1XR1, PRKCI, LAMP1, ELF3, PIK3CD, TSC2, TRAF7, PIK3CA, RAP1B, POLE, ROBO1, CCND3, EP300, ATP2B3, SKP2, CUL2, GNAQ, CDKN1B, SMG1, PIK3CG, IL6ST, PLCG1, BRIP1, JUN, FOXO1, ARID1B, FLT3, FGFR3, RYBP, SUZ12, MSH6, SETDB1, FGF2, PRKAB2, FOXL2, RAD51C, G3BP2, AMER1, HRAS, CCND2, ETV5, NAV3, EML4, RUNX1, FGFR2, ELOC, KRAS, AJUBA, LMO1, CBFB, NAP1L1, ARNT, FGF5, EPC1, ZNF407, ASXL2, SMARCB1, GRB7, HLA-B, RBM10, ZNRF3, NRG1, BCL9, GATA3, TPTE, CYLD, EMSY, CDKN2C, KIF5B, FGF4, RAC1, KMT2D, TET2, NOTCH3, MYC, MEF2C, PTGS1, AFDN, HLA-A, LRRK2, FGF19, CIC, FAT1, MAP3K1, TBX3, AXIN1, ATP1A1, MAP2K2, SPOP, FAM135B, CNOT3, NRAS, ZFP36L1, IGF2, DNMT3A, KDM5C, PDGFRA, FGF3, EZH2, POLQ, ABRAXAS1, LARP4B, ABL1, CHD5, BRCA1, TPX2, MAT2A, TSHR, TCL1A, STAG3, PTPRB, MAP2K4, PTPN11, DDR2, IL7R, RAD21, RTEL1, TFRC, SF3B1, FGFR1, ZNF703, CDK8, CARD11, LZTR1, EZH1, APH1A, SERPINB13, AKT1, KLF4, ROS1, C3orf70, ELK4, CHEK2, QKI, PRKAR1A, H3-3B, CEBPA, TCF7L2, NSD1, ETS2, NTRK2, PLXNB1, MAP2K1, CSF1R, RNF43, PPP6C, STAT5B, THSD7B, STK11, TP53BP1, CDKN1A, SETD2, ERCC1, DRD5, PAX5, CDK4, CDC73, RAD51D, CHD1, RSBN1L, KEAP1, CMTR2, MYCN, TAF1, TFDP1, RB1, SCN11A, RASA1, E2F3, ZNF620, NTRK3, WNK1, ATR, HSPA5, KIT
